Paper: PMC12062008
Gene lists read by software from the paper's tables and supplementary files (Rummagene). Names were converted to human gene symbols, whatever the organism studied; row order is not kept.

Column: fphar-16-1591932.nxml-TABLE_1-Gene; fphar-16-1591932.nxml-TABLE_2-Gene; fphar-16-1591932.nxml-TABLE_3-Gene
Genes (6): COL4A4, COL4A2, COL4A5, COL4A3, COL4A6, COL4A1
